Paper: PMC2586028
Gene lists read by software from the paper's tables and supplementary files (Rummagene). Names were converted to human gene symbols, whatever the organism studied; row order is not kept.

Column: 1471-2407-8-329-S1.doc-0-hugoID; 1471-2407-8-329-S1.doc-0-ENSG; 1471-2407-8-329-S1.doc-3-Genes
Caption: was performed as described [40]. Primer sequences and annealing temperatures are shown in Table **1**  Additional file 1Supplemental material and results information. Table 1 shows the PTP candidate list including primer systems used for the fragment analysis, Tables 2 and 3 present cMNR mutation status information in MSI-H colorectal cancer cell lines and tumors, and Table 4 summarizes the mutation frequencies of the PTP candidate genes in MSI-H colorectal cancer cell lines, tumors, and adenomas  Click here for file
Genes (16): HACD1, PPFIA1, PPFIA2, PTPN12, PTPN13, PTPN21, PTPN23, PTPN4, PTPN5, PTPRA, PTPRB, PTPRE, PTPRH, PTPRR, PTPRS, PTPRZ1
